Paper: PMC7967240
Gene lists read by software from the paper's tables and supplementary files (Rummagene). Names were converted to human gene symbols, whatever the organism studied; row order is not kept.

Column: molecules-26-01485.nxml--Batch
Caption: **Table 1**  Formulation and evaluation of ezetimibe-loaded NLCs by 23 full factorial design: Factors, their levels and transformed values and responsesA Conc. Surfactant %F1F2F3F4F5F6F7F8
Genes (6): F7 F5 ATP5PF F8 F2 F3
